Paper: PMC12482881
Gene lists read by software from the paper's tables and supplementary files (Rummagene). Names were converted to human gene symbols, whatever the organism studied; row order is not kept.

Column: 12915_2025_2405_MOESM16_ESM.xls-Sheet1-Unnamed_3
Genes (40): STAT5A NR3C1 TF BRD4 SMC1A SETDB1 MED1 CEBPB KDM4A HDAC1 SMARCA4 MYOD1 JUN JUND NRF1 NCOR1 VDR POLR2A KDM1A RXRG PPARA BCL6 RNF2 RXRA SPI1 ATF2 KLF5 CTCF EBF1 CEBPA RELA PPARG E2F4 PBX1 HDAC2 STAT1 CREBBP EP300 KLF4 CREB1
